Paper: PMC8294227
Source: Rummagene, which extracts columns of genes from supplementary tables. Genes are given as human symbols even where the study used another organism, and not in the table's order.

Column: 431_2021_4175_MOESM2_ESM.xlsx-Sheet1-ABCC9
Caption: Supplementary file2 (XLSX 11 KB)
Genes (172): ABCG5, ABCG8, ACTA1, ACTA2, ACTC1, ACTN2, AKAP9, ALMS1, ANK2, ANKRD1, APOA4, APOA5, APOB, APOC2, APOE, BAG3, BRAF, CACNA1C, CACNA2D1, CACNB2, CALM1, CALR3, CASQ2, CAV3, CAVIN4, CBL, CBS, CETP, COL3A1, COL5A1, COL5A2, COX15, CREB3L3, CRELD1, CRYAB, CSRP3, CTF1, DES, DMD, DNAJC19, DOLK, DPP6, DSC2, DSG2, DSP, DTNA, EFEMP2, ELN, EMD, EYA4, FBN1, FBN2, FHL1, FHL2, FKRP, FKTN, FXN, GAA, GATAD1, GCKR, GJA5, GLA, GPD1L, GPIHBP1, HADHA, HCN4, HFE, HRAS, HSPB8, ILK, JAG1, JPH2, JUP, KCNA5, KCND3, KCNE1, KCNE2, KCNE3, KCNH2, KCNJ2, KCNJ5, KCNJ8, KCNQ1, KLF10, KRAS, LAMA2, LAMA4, LAMP2, LDB3, LDLR, LDLRAP1, LMF1, LMNA, LPL, LTBP2, MAP2K1, MAP2K2, MIB1, MYBPC3, MYH11, MYH6, MYH7, MYL2, MYL3, MYLK, MYLK2, MYO6, MYOZ2, MYPN, NEXN, NKX2-5, NODAL, NOTCH1, NPPA, NRAS, PCSK9, PDLIM3, PKP2, PLN, PRDM16, PRKAG2, PRKAR1A, PTPN11, RAF1, RANGRF, RBM20, RYR1, RYR2, SALL4, SCN1B, SCN2B, SCN3B, SCN4B, SCN5A, SCO2, SDHA, SELENON, SGCB, SGCD, SGCG, SHOC2, SLC25A4, SLC2A10, SMAD3, SMAD4, SNTA1, SOS1, SREBF2, TBX20, TBX3, TBX5, TCAP, TGFB2, TGFB3, TGFBR1, TGFBR2, TMEM43, TMPO, TNNC1, TNNI3, TNNT2, TPM1, TRDN, TRIM63, TRPM4, TTN, TTR, TXNRD2, VCL, ZBTB17, ZHX3, ZIC3

Column: 431_2021_Article_4175.nxml--Genetic_test
Caption: Twenty-seven patients with a median age of 26 months (0–**1**)  Description of patients included in the study including clinical description, infectious results, genetic results, and clinical outcomes. DCM, dilated cardiomyopathy; ND, not done; PCR, polymerase chain reaction; CMV, cytomegalovirus; PVB19, parvovirus B19; HHV6, human herpesvirus 6; RSV, respiratory syncytial virus; LVD, Left ventricular dysfunction; MYBPC3, myosin-binding protein C; DES, desmin; TPM1, tropomyosin 1; TNNT2, troponin T2; TNNI3, troponin I3; MYH7, myosin heavy chain 7; SDHA, succinate dehydrogenase complex flavoprotein subunit ANDNegativeMYBPC3DESTPM1TNNT2TNNI3MYH7SDHA
Genes (8): DES, MYBPC3, MYH7, NDP, SDHA, TNNI3, TNNT2, TPM1
